Gene lists read by software from the paper's tables and supplementary files (Rummagene). Names were converted to human gene symbols, whatever the organism studied; row order is not kept.

Genes (6): C2, C3, C4A, C5, C6, C7
Column: 12935_2019_900_MOESM1_ESM.docx-0-Unnamed_0
Caption: 380 nonmetastatic clear cell RCC samples from TCGA. In the meantime, a total of **1**  Additional file 1: Table S1. The distribution of 199 RCC samples based on 7 prognosis subgroups and ClearCode34 classification

Paper: PMC6636124
